Paper: PMC8819188
Source: Rummagene, which extracts columns of genes from supplementary tables. Genes are given as human symbols even where the study used another organism, and not in the table's order.

Column: DataSheet1.xlsx-Table_S1-Unnamed_1
Caption: Click here for additional data file
Genes (160): BRIP1 PROM1 GHRL LDLRAP1 MLC1 PAH SMARCB1 OCRL NDUFS7 CHM SOD1 CCN6 PTCH1 DICER1 COL6A1 LHCGR IDS NDUFB10 TSC2 ABCC8 COL4A4 NSUN2 DYSF HPS3 HGD CUBN INS ALDH7A1 ATP7A ATP7B GALC CLRN1 COL4A3 SLC46A1 POLR3A USH2A CNGB3 GNPTAB DPYD LDLR GPR179 ETFDH PSMC3 F7 TGM1 NF2 IGHMBP2 PMS2 PMM2 EPCAM FBN1 CTDP1 CLCN7 NNT ATM NTRK1 GK WDR35 OTC GHR SGCB CYLD PHEX FGG RHOA GLA CEP290 NPHP3 FBXO38 TMEM165 PTS FERMT1 PQBP1 WRN STAMBP TSFM CYP2B6 SLC12A3 OPA1 IKBKG SPG7 F5 COL1A2 HSPG2 MSH2 NF1 ERCC8 HBB SMCHD1 NBAS MYO6 RPGRIP1 BRCA1 MMUT MYBPC3 F8 BLM SERPING1 ABRAXAS1 DKC1 POC1B ARHGEF9 NPC1 FGB DBT CRTAP CYBB PRPF31 GALT RPS6KA3 HADHB FKTN RYR1 PKHD1 DGKE RB1 DMD MTM1 NDUFAF5 OAT PCCB DNAH11 HPRT1 OFD1 MFGE8 CFTR GRM6 APC CD40LG COLQ MCCC2 ABCA3 NIPBL NR2E3 AR COL11A1 QDPR MTR BRCA2 NEB ANAPC1 CAD UNC13D GALNS CSF1R GYG1 JAM3 RPGR STAT3 TIMMDC1 GPR143 COL4A5 PLA2G6 CPS1 KRIT1 ABCA4 PYROXD1 GSS HADH GAA
